Paper: PMC5472184
Source: Rummagene, which extracts columns of genes from supplementary tables. Genes are given as human symbols even where the study used another organism, and not in the table's order.

Column: mbo003173342st1.xls-Table_S1-Unnamed_1
Genes (159): TRAF7, SLMAP, MYO1C, CCT5, CSGALNACT1, WDR77, POPDC1, MKRN1, GLE1, SLC25A42, ARFRP1, TUBA1B, KLC1, TUFM, VCL, YBX1, TWNK, RAB37, MCUR1, RPL8, EEF1A1, TUBB4B, TTC39B, CTDP1, EIF4G1, AK5, GRK4, TRMT2A, SLC25A13, HSPA8, GMDS, NRBP2, AFAP1L2, FERMT3, TOP1, MYH11, EVI5, HSPA1A, VIM, TRAP1, CLIP3, CLEC11A, RAB39A, TTC16, RABGAP1L, IVD, CARD6, CDKL5, ILF2, WEE1, ZNF233, ZNF155, DDX3X, MICAL1, OTUD7A, KIF5C, SENP2, SH3BGRL3, RNF144B, H1-6, NUCLEOLIN, DDX43, ZFYVE26, IAH1, CCT8, CLK3, PFKFB2, RTN4IP1, ABCA7, ZNF224, ZBTB24, PHF20L1, ACACA, STARD7, ERCC6L2, MPP1, GIMAP8, AGBL3, CLEC4F, TIFA, EEF2, KDM2B, DNAI4, BICDL1, PPM1B, HTATIP2, GPD2, EXOC8, RPL3, PIAS2, PSMC2, USP51, BRPF3, MAP6, DSTYK, PAPOLG, TRIOBP, PSMC4, ZFP2, HSD17B4, BRDT, KPNB1, ACSL6, PPP1R21, SFI1, LRGUK, CD2AP, CNDP2, GBP5, RAB6B, CCDC81, CEP83, PSMC1, KPNA3, TBX3, RPS2, SHTN1, CCDC14, GOLGA4, RARS1, TTC38, NT5M, HSPD1, ERI2, DDX23, CCDC22, RTN4, FUT8, ZNF197, KIF11, LCA5, CHAMP1, NPM1, CCDC154, FGG, ZNF34, SIRPA, RAD50, ZNF624, NSF, PYURF, RABEP2, CCNI, RPS3, HSP90AB1, TDRD3, VCAM1, PRPF3, CYP4V2, EXOC6, PRMT5, HSPA5, FGD6, TTC19, CSNK1G2, GFAP, DHX8, F10, FBXO30
